Paper: PMC12599033
Source: Rummagene, which extracts columns of genes from supplementary tables. Genes are given as human symbols even where the study used another organism, and not in the table's order.

Column: 12906_2025_5099_MOESM1_ESM.docx-0-Gene
Genes (15): SREBF1 FAS IL6 TXNIP SOD2 CCL2 CAT SOD1 HMOX1 GCLM SCD TIMP1 NLRP3 NQO1 GCLC

Column: 12906_2025_5099_MOESM3_ESM.xlsx-Sheet1-GeneName
Genes (832): AOC3 KLK2 PGA5 CCR4 CHRM1 TAS2R31 SLC10A1 GABRA5 CYP1B1 PTPN1 BBOX1 IARS1 ALK PLA2G4B NMUR2 PARP2 NR1H4 CXCR1 PGR HSD17B1 CDA NR3C1 CCND3 ICMT NQO1 HSP90AB1 EPHA3 MMP2 EPHA7 TUBB1 NR3C2 SLC6A2 PRKCH CD81 ACHE LARS1 PAK1 CSNK1A1 CLK2 CTSD MAP2K1 PLA2G4A G6PD HCRTR1 MAP3K14 MMP26 PTGIR AURKA OPRD1 CHIA SLC6A9 PDE7A AKT1 DYRK2 CDK1 CSNK1D MC1R EGLN1 ACVRL1 MAP3K7 AKR1C4 PDCD4 SLC29A1 FNTA DNMT3B PPARA BACE2 CHRNB4 MMP25 DRD4 CCR1 S1PR3 GSR GRK2 CRHR1 NAAA TH ITGAL EPHB4 KDM4A KDM3A CHRM2 GRIK2 KDM5B CDK5R1 MAPK7 TGFBR1 PRKCD CNR2 KDM2A GART PTK6 NEK2 CTSB PPP1CC DPP4 MMP1 NLRP3 SRD5A1 PTP4A3 FGF1 PTGFR MIF CDK16 ROCK2 HSD17B2 ADRA1A CA3 NQO2 PTPA FUCA1 TYRO3 APP TRPV4 PARP1 MELK PLEC DYRK1A CDK5 CPB2 GSTM1 KDM4C FLT4 PIN1 MAPK3 HAO2 FTO TYR PPM1A SCN9A VCP GSTM2 FDFT1 CA13 PPP2R5A KCNA3 PPARG TYK2 KDM5A CLK4 BIRC2 PDPK1 FBP1 EZH2 PRKCQ IDO1 ERCC5 BRD4 GNRHR ATP1A1 CASP8 HSD17B14 ABCC1 PDE9A MAPK10 HTR3A BRD2 RPS6KA2 PTPN22 PYGM AHCYL1 C5AR1 F2 EPHB3 TKT CHRNA5 MAP3K9 MMP3 TLR9 SLC13A5 IKBKB SERPINE1 TNKS GCKR HSPA5 CA14 LNPEP CCNT1 CBR1 PLA2G2A HDAC9 AKR1C1 PRKCG TERT SHBG SERPINA6 MGLL F2RL1 NR1D1 ABAT SOAT1 AKR1C2 HPGD CHRNB3 ADAM10 SCN4A MTNR1A CHRNA4 CYP17A1 TGFBR2 PDE4D GCGR HRH2 STS SGK1 MC4R ADRB1 GLI1 NFE2L2 GRK1 BCL2 ITGAV CDC25C SLC10A2 ADAMTS5 KMT5A ITGA2B SSTR1 SSTR2 CTSS FABP5 PLA2G1B GSTA1 CSNK2A1 KDM1A PDE1B F3 NOS2 TLR4 GSK3A DHODH GSTP1 EZR LDHB ABL1 ACLY CA6 AMD1 MAPT HRH4 PTPRF GRM4 EPHA2 NOTUM GRB2 CHRM4 CA5B ODC1 P2RX3 SREBF2 ADK DPP9 STAT6 AVPR1A PLA2G7 FGR ADRA2B LDHA SSTR4 CTSV MMP9 CA12 CCNE1 APEX1 COMT EPHA8 THRA CYP1A2 MAPK15 HTR2C PRSS1 AURKAIP1 HDAC11 BRD3 NPY5R CDK17 CTRC TTK PPIA STAT5B NOS1 ADAMTS4 UPP1 FKBP4 ESR2 HSD11B1 CXCR2 GRM5 GABBR1 PLA2G10 MPG GRM1 HPSE CA1 HTR2B PDGFRA CAMK2D HDAC1 EPHB2 CLK3 HSPA8 PREP DTYMK CTSK MDM4 PTGER3 MAPK1 MYLK PTK2 ALPG CFTR MMP13 NEU3 ALOX5 DUSP3 CAPN1 NAE1 PIK3CG F9 PTPN11 MCHR1 AVPR2 TK1 FAAH SLC5A1 F11 MC5R POLA1 SLC16A1 RNASEH1 CLK1 OGA TEK CCNB3 EPAS1 DRD5 METAP1 SRD5A2 PPARD TNKS2 F10 ADAM17 NOS3 ALB ACP1 IMPDH1 ALOX5AP TACR3 DRD1 CYP19A1 CAMK2B AGTR1 ESR1 PLG HASPIN CYP2C9 ADA PDE4C DAPK1 CNOT7 SLC28A3 ITK CDK9 RASGRP3 HDAC4 SLC6A4 MPI DYRK1B NR4A1 KDM5C DGAT1 HDAC6 HCK MMP14 HRH1 BRAF CCR3 HTR1D STAT3 CA2 FAP FFAR1 LTA4H KIT SI NOX4 PTGER2 XPO1 FASN NEU2 NR1H2 PTGS1 GUSB ATR TACR1 HPRT1 PTGER4 VARS1 GIPR PRMT6 CHEK1 GPR84 GLO1 PRKDC DAO TREH MST1R TOP2A HTR1A FOLH1 OGT MAP2 PDE4B GABRB3 NUAK1 HDAC10 UGT2B7 MCL1 CTBP2 MAPKAPK2 FEN1 FYN PRKCA HK2 DRD2 SRC MTNR1B PPP2CA PKN1 MAP3K8 CD38 NGFR MGMT FABP3 KARS1 ALDH2 DUT GBA2 AURKB CPT1A CA7 ADORA2B CYP51A1 ADRB2 NAALAD2 CACNA1B PTPRCAP LSS BCL2L1 CCNA2 LGALS8 SLC22A12 SLC16A3 KDM6B CASP1 NTSR1 BTK NR1I3 PRCP MAP3K12 MAST3 CDC7 BAD SLC18A2 LIMK1 MGAM CHRNA3 ELANE TUBB3 EPHB1 AHR SOAT2 RPS6KA1 GCK CASP6 TTL ITGB1 S1PR2 CCND1 HRH3 HCRTR2 PSEN2 ST6GAL1 LRRK2 MC3R REN CA5A PDGFRB TACR2 RORC EPHX2 TTR CYP2D6 SNCA SORD SELL SSTR5 FLT1 GAA CALM1 MME LTB4R SIRT2 CYP2C19 TRPV1 ITGA4 ADORA3 SQLE EIF4A1 PLAA FKBP5 ILK TBXA2R ADRB3 PTGS2 CSF1R ITGB5 INCENP LIMK2 GLP1R MMP7 PRKCE CHRNA7 HTR2A TYMS TNF PIK3R1 BDKRB1 PTPN6 CDK8 ROCK1 CALCA VEGFA PTGDR AHCY FGF2 ERBB2 STK16 EPHA4 NPC1L1 CDK18 CA4 NEK6 ALOX12 JAK2 IL6 FABP4 MAPK11 CNR1 MET EP300 RET MMP16 GRIK1 ADAM9 LGALS4 HTR5A ALPL JAK3 EIF2AK2 MAP3K20 DNM1 RELA PRKCI CCNE2 CHRNB1 ESRRB HDAC3 BMP1 LIPE HSD17B3 CISD1 BACE1 MMP12 HTR1B GABRA2 TDP1 GLRA2 NFKB1 IL6ST TPMT HDAC7 CHUK JAK1 RORA PHLPP2 HTR1E PLA2G5 MDM2 KCNH2 PER2 CAMKK2 HNF4A ARG1 F2R MPO PIK3CD MAOA SELP AKR1A1 PRMT1 CASP7 GRM2 TK2 FCER2 KLK1 SLC5A2 MAPK9 PDE10A PON1 JUN SLC37A4 IDH1 PGF MANBA FGFR3 TNNC1 PTPRS PPM1B CXCL8 AKR1B1 GSK3B SCD KCNK3 GPR35 PLK4 ACE NR1H3 CCKBR CYP11B1 HDAC8 PTGER1 THRB ADORA1 RPS6KB1 RXRA AGTR2 AMY1A KCNB1 GLUL ADRA2C PI4KB NCOR2 HRAS MKNK1 LYN KISS1R SMARCA2 EPHA5 IL1B IMPDH2 PTK2B HAO1 HPGDS ADORA2A IRAK4 RHOA FUT7 MTOR HTR6 MERTK ERN1 MAG SMO SAE1 EIF4H PDE2A PLK1 AKR1C3 RPS6KA3 CTSA HIF1A QDPR FLT3 INSR DRD3 CYSLTR1 CDK4 PABPC1 XIAP PTAFR PGGT1B MMP10 ATP12A WEE1 EGFR CES2 OPRK1 RPS6KA5 PDK1 ASNS GAPDH MAPK8 SIGMAR1 HSP90AA1 PFKFB4 NR1I2 FGFR1 KDM4E PTGDR2 SLC5A4 YARS1 PTPN2 ZAP70 MMP15 CASP2 SPHK2 CDK2 EDNRA SYK LGALS3 KIF11 AMPD3 PNP CDK7 ESRRA GRK6 CSNK1G1 LGALS9 CDK3 LDLR RAF1 CHRM3 SORT1 CYP3A4 ADRA1B LCK ENGASE MMP8 HSF1 CASP3 PFKFB3 PLCG1 XDH AXL DBF4 GPBAR1 HSPA1A METAP2 CCNC HDAC5 ECE1 PTGES PDE4A CYP11B2 TBXAS1 SLC22A6 ADRA1D IGF1R PNMT OPRM1 HTR7 PRMT8 KDM2B MAOB HMOX1 IGFBP3 TRPM8 PYGL AMPD2 CES1 AR KDM4D CCKAR HTR1F GBA1 KDR HMGCR NRAS TYMP MARK1 KCNA5 CXCR3 PIM1 HCAR2 SSTR3 SPHK1 NEU4 CREBBP HK1 DHCR7 BCHE PIK3CA MAPK14 CHEK2 EDNRB TAAR1 MAP3K11 ADRA2A FABP1 S1PR1 SLC28A2 HSP90B1 PIM3 CDK6 AMY2A VDR AKR1B10 TOP1 GLRA1 FKBP1A CTSL FABP2 CA9 CMA1 SLC6A3 POLB NTRK1 CDC25B TSPO LGALS7 YWHAG IL2 EPHA1 KCNMA1 HSD11B2 ANPEP PRKCB ALOX15 GPR17 PTPRA ABCB1 CDC25A CASR ABCG2 PIM2 CAMKK1 PIK3CB TXK ALDH5A1 MB PDE5A

Column: 12906_2025_5099_MOESM4_ESM.xlsx-Sheet1-GeneName
Genes (714): HIF1A H4C3 CPN1 ADORA2A LAMB2 TRIM21 FFAR4 SEL1L3 CXCR6 TWIST2 SLC12A9 PPARGC1A ADRA2A CCR2 MC4R SMPD1 PTPN1 LPCAT3 FOXO3 TRIM31 CLCN2 GSTA1 IHH GHR FABP1 IL1R1 VTN MOK MAP3K5 MMP1 RIPK3 CD1D IL1B CYP2A6 SLCO1A2 HNF1A UFM1 SRSF6 GCG AATF BIRC3 NR5A2 PRF1 TMT1B TNFRSF6B INSIG2 SYK ADH1A H4C6 STING1 INSIG1 CDH2 CMKLR1 IDH2 BHLHE23 OSTF1 PEPD TIRAP STAM IRS1 EIF2AK1 SIRT3 INSR AKR1B1 OR10A4 MSR1 CDKN2A HSD17B13 TNFRSF11B SCARB2 DUSP22 MT-ND6 TXNIP EGR1 TRPC4AP C3 CRP TUG1 DECR1 JAK2 TNFRSF10B RARRES2 NR1H4 SLC10A2 E2F1 CYBA SLC40A1 GHRL APP FAS PRPF8 CISD2 CD28 TGM2 MTHFR ADAMTS5 PPARA ECH1 MGAM ELANE AUP1 STK11 XPO4 STK25 ADH4 ALDH1B1 EGFR WNT5A SAMM50 AGER AGTR1 TNC PLIN1 MAP3K14 MLYCD RPTOR STAT3 SESN3 TNFRSF4 IFNL4 JUN HERC4 MTOR ANGPTL3 LRPAP1 SART1 MT1B AOX1 SHH IL1RN SHBG FBXW7 RAG2 HMGB1 APOE VLDLR DDC MMP2 ADK TFRC NRG4 CYP3A4 ELN SLC11A2 SMARCA4 ABCC2 INS KHDRBS1 SOD2 KEAP1 TLR4 TREM1 LOXL1 LOXL2 ANGPT2 DCTN4 BGLAP SMAD4 CYP17A1 FAM3B NMU RNF114 MAP1LC3B IGF1R CCL21 CYCS TRIM33 TRIM69 EIF6 CYP2D6 YIPF1 PRKAB1 TNIP3 ACSL4 GSR ATF2 ESM1 PCSK9 MIF TLR5 TLCD4 HSD11B1 BCAT1 AIFM1 ZFP36 ACVR2B ACER3 P2RX7 IL33 CCL2 PHB1 CXCR4 CTSD EDA TNF CELF5 GSTT1 SCD SERPINA1 EEF1A1 F2 IL19 IL4 ADIPOR2 ADRB2 ADH1B SOD1 NAMPT CHIT1 SETMAR TMSB4X NOTCH1 ST8SIA1 ALPP LILRB2 RUNX3 APOA1 FGL2 TFEB SLC5A2 CALCR ACLY CASP9 ALDH2 GPR55 ZP4 MAT1A GSTP1 COL13A1 CCL4 LEPR FPR2 CACNA2D1 PLG SMARCA1 TLR6 ATG7 TFR2 AKR1A1 H4C4 AHSG IRS2 PLA2G6 PDK4 LIPA ONECUT2 DNASE1 NUP62 H4C11 CYBB CTNNB1 CRACR2A UBE2D2 LGALS14 PRKCA FGF21 GRB2 H4C13 CETP S100A9 PCK2 PRKCD PNPLA2 CREB1 WWTR1 IL18 SCARB1 HMGCR TICAM1 LITAF LMNA TCF7L2 RXRA PIK3CG CDKN1A MUC1 KLF10 XBP1 ERN1 FAT1 LGALS3 GPLD1 TRIM38 HAMP NOX4 NPC1L1 LUM KRT18 BCL2A1 DUSP26 AKR1B10 ITGAX IL20RA IL6R MAP3K11 DDX60L PSMD2 ABCC3 ALB ST3GAL4 GSTM1 G6PC1 SLC51A GSTM2 IL22 CXCL5 ARNT RETN PNPLA3 CD68 PIK3CB JMJD1C H4C12 HMMR VCP TSLP RSPO3 PTX3 APOC3 BID STC2 SRSF3 JCAD YAP1 PRKCE RGS5 FBL GDF2 PALLD IFNA1 LBP TP53 PRKACA PPARD ALDH1A1 LRPPRC SLC6A4 LIF FABP2 GGT1 PPARGC1B CASP6 GDF15 MAOA SCAP SQSTM1 OLFM4 FNDC5 CPB2 H4C2 PARVB SMAD3 YWHAZ TRIB3 ULK1 ALDH4A1 PEMT CD36 GRN STUB1 GABPA TMBIM6 PRDX4 AZGP1 UCP3 APOB HNF4A STEAP3 CYP7A1 GIP SREBF1 GH1 ANXA1 MGAT2 ATN1 BIRC2 AHCY IL13 TGFB1 ICAM1 CYP2C9 H4C1 OLFM2 UCP2 DMGDH SUCNR1 SELENOP THRB GPI RUNX1 PKLR SP1 GADD45A CLU LATS2 XDH NPPC TOMM20 IKBKG HAVCR2 TM6SF2 CEBPB CCL4L2 PLPP3 MACROD2 IGF1 TLR2 HJV MAPK14 KLF4 NNMT FBXW5 DPP4 ARSH DGAT2 GTF2H1 SERPINB2 MTTP SLC9A9 SIRT1 CD40LG GCKR PF4 IRAK1 NLRP3 ADH1C GPNMB CASP2 CFLAR BBC3 CYP2C8 CYP2C19 CHCHD2 ELOVL6 AR EHBP1L1 UQCRB HSPA12A SHMT1 MICA MYD88 NLRC3 ZC4H2 GPS2 FBXO30 SLC46A3 MCHR1 AGT IL1A SDF2L1 TF PLIN2 STK24 TP53BP1 USP14 XPR1 CCR5 PSPH FOLR2 CEACAM1 UBXN1 JRKL ATF4 LEP ABO TNFRSF1A SOCS7 TREM2 AEBP1 ADIPOR1 MMP10 SIRT6 MTDH HDAC8 OLR1 HGF EIF2S1 UBQLN4 PHF2 BCL2 RTL1 TLR9 RPS27A MOCOS SI RB1CC1 CD14 KLB TTR MERTK TIMP1 TEX36 SLC27A5 KRT8 CYP2B6 PTPA SLPI ACAT1 NOS3 H4C5 ACACA WNT1 SUV39H2 USP18 CD40 PLA2G4A ABHD5 AHR SREBF2 ATM CP MMP9 HDAC3 PTPN11 UBD GFER NTS HSPA5 CES2 MAPK3 PPP1R15A ACE DNMT1 CCK CNR2 RIPK1 ENPP2 GPBAR1 SFRP5 NR1H2 SLC17A5 HFE PIK3CD PIK3CA MADCAM1 GPR119 AFP PDE4A LOX CXCL10 ABCA1 WDR1 PON1 PKM STAT1 CXCR3 MBOAT7 SALL4 CAT CYP1A2 CSF2 CASP8 CNR1 NRF1 TNFAIP3 HSPB1 LAMA1 H4C8 ADIPOQ IL17A RBP4 FOXA3 ACOX1 GSTA4 IFIH1 ATP5F1B GGTLC1 TLR3 FGF19 CD38 IL3 GSDMD FOXO1 DEFA1 CPA1 ADAMTS13 ZGLP1 TRAF6 FDPS PPARG IL10 CCL4L1 ABCB4 CXCL8 HBB ACTC1 MLXIPL GOLM1 PRKAA2 CYLD DDIT3 HBA1 ANXA6 NOX1 AKT1 FFAR1 SLC25A13 DNMT3B HCFC1 NPPB COL1A1 IL11 HS3ST1 SLAMF1 PSMD1 ACO1 LCN2 PTEN MLKL LPIN1 MYOM2 ABCB7 NR1H3 BMP6 IFNA13 TBX20 CYP2E1 CHUK B3GAT1 GPT ESR2 IFNG NCOA2 NOS2 NCOA1 FGR PLIN5 CD163 H4C14 IL6 PRKAA1 LGALS3BP FDFT1 PCOLCE ITPR2 GNMT CPT1A PRKAG1 FASN FAM3A DYNLL1 ESR1 MPO SEMA6A CD44 NFE2L2 ADRB3 PRX GPX1 EHMT1 NQO1 SPP1 CHST2 HP RORA IL6ST RDX SERPINF1 CYGB GLP1R SLC25A47 HSP90AA1 CXCR2 TNFRSF1B LPL SERPINE1 PIN1 TXN GCGR LDLR GREM1 IL13RA2 AWAT1 TFAP2A CCR6 SMAD7 TRIM47 CTSB TNFSF10 IFNB1 MAPK8 ARID1A PCNA AVP H4C15 ENHO PINK1 GLUD1 RAB5A PZP TFF3 PANX1 STK17B FAP FABP4 SMCP TNFSF13B CCL19 H6PD LTBP3 H4C9 SAA1 INTU MAP3K7 RASSF1 DICER1 IRF7 CCN2 NR0B2 ANGPTL8 FARP1 STK26 TRIM8 IBTK
